Gene lists read by software from the paper's tables and supplementary files (Rummagene). Names were converted to human gene symbols, whatever the organism studied; row order is not kept.

Genes (6): HDGF HMGN1 RBBP4 DDX21 GEMIN5 RBBP7
Column: ja4109352.nxml--protein_symbol
Caption: identified that bound either to the wild-type BCL2 i-motif–forming sequence (35 proteins, Supplemental Table **1**)  Proteins Purified Using Py39WT BCL2 i-Motif Biotinylated Oligomer–Streptavidin Bead Complex and Identified by LC/MS/MS That Were Related to TranscriptionHMG-IhnRNP UL2hnRNP LLGEMIN5HDGFHMGN1DDX21RBBP4RBBP7

Paper: PMC3985447
